Source: Rummagene, which extracts columns of genes from supplementary tables. Genes are given as human symbols even where the study used another organism, and not in the table's order.

Genes (17): ARHGAP36 CXorf58 DYDC1 FLG2 GIMAP2 KERA KLKB1 LHX8 MLIP OLFM4 OR10A5 OR2L13 PRPS1L1 PSMB8 SLC15A3 TMEM8B TRPC5
Column: ol-12-05-3882.nxml--Antisense_miRNA-221_vs_control
Caption: downregulated genes in the antisense miRNA-221-transfected and antisense miRNA-222-transfected MCF7-FR cells are indicated in **Table I**  Top ten upregulated and downregulated DEGs in the antisense miRNA-221-transfected and antisense miRNA-222-transfected MCF7-FR cells, as compared with negative control-transfected MCF7-FR cellsGenePTHPWAR5IYDICAM5DAOA-AS1STARD13-ASWDR86-AS1IZUMO2RAG2C1orf192OR2L13PRPS1L1SH3RF3-AS1CXorf58LOC100505676LINC00950NXPH1MSTNDZIP1CPEB2-AS1

Genes (13): CFAP126 CXorf58 DZIP1 ICAM5 IYD IZUMO2 MSTN NXPH1 OR2L13 PRPS1L1 PTH RAG2 TMEM8B
Column: ol-12-05-3882.nxml--Unnamed_4

Paper: PMC5104194
